Gene lists read by software from the paper's tables and supplementary files (Rummagene). Names were converted to human gene symbols, whatever the organism studied; row order is not kept.

Genes (10): BCAR3, CLU, CYP2J2, DEGS1, NPY1R, OLFM1, PLK2, SLC24A3, SUSD2, TMPRSS3
Column: frai-04-674370.nxml--GeneSymbol
Caption: the BRCA data set, in each case with transcriptional perturbations less than 10 percent (**Table 1**)  Top 10 genes with highest difference in scaled connectivity ranking between GSE50705 and BRCASUSD2CLUBCAR3TMPRSS3OLFM1SLC24A3DEGS1NPY1RPLK2CYP2J2

Paper: PMC8155268
